Gene lists read by software from the paper's tables and supplementary files (Rummagene). Names were converted to human gene symbols, whatever the organism studied; row order is not kept.

Genes (24): ACTC1, AICDA, BMP2, CD34, CDH1, EMX2, FABP7, FGF4, FOXA2, FOXD3, GJB2, HAND1, HNF4A, LEFTY1, LEFTY2, MYC, NR5A2, OTX2, PODXL, RUNX1, RUNX2, SOX17, TBX3, TUBB3
Column: main.nxml--Gene
Caption: upregulated five genes (AICDA, BMP, LEFTY1, LEFTY2, and TBX3) and downregulated one gene (ACTC1) (**Table 1**)  List of genes whose expression altered more than two-fold by thalidomide treatmentACTC1AICDABMP2CD34CDH1EMX2FABP7FGF4FOXA2FOXD3GJB2HAND1HNF4ALEFTY1LEFTY2MYCNR5A2OTX2PODXLRUNX1RUNX2SOX17TBX3TUBB3

Genes (89): ACTB, ACTC1, AICDA, ALDH1A1, ALDH2, ALPL, APC, B2M, BGLAP, BMP2, BRIX1, CCNA2, CCNE1, CD34, CD9, CDC42, CDH1, CDH2, CDK1, COL1A1, COL2A1, COL9A1, CRIPTO, DNMT3B, DPPA2, DPPA3, EMX2, EP300, ESRRB, FABP7, FGF2, FGF4, FGFR1, FOXA2, FOXD3, GABRB3, GAPDH, GATA2, GATA4, GDF3, GJA1, GJB2, GRB7, HAND1, HDAC2, HNF4A, HPRT1, HSPA9, KAT2A, KAT7, KAT8, KLF4, KRT15, LEFTY1, LEFTY2, LIN28A, MESP1, MYBL2, MYC, MYCN, NANOG, NAT1, NCAM1, NES, NODAL, NR5A2, NUMB, OLIG2, OTX2, PARD6A, PAX6, PECAM1, PODXL, POU5F1, REST, RPLP0, RUNX1, RUNX2, SOX15, SOX17, SOX2, SYCP3, TBX3, TCF3, TERT, TP53, TUBB3, UTF1, ZFP42
Column: mmc1.xlsx-Sheet1-Unnamed_1
Caption: Multimedia component 1

Paper: PMC7973312
